Paper: PMC2970523
Source: Rummagene, which extracts columns of genes from supplementary tables. Genes are given as human symbols even where the study used another organism, and not in the table's order.

Column: v1.xml-Table_1-Abbreviation
Genes (8): NCEH1 ABHD11 PNPLA7 FAAH ABHD6 LPL ACOT2 ABHD12
